Paper: PMC5356873
Source: Rummagene, which extracts columns of genes from supplementary tables. Genes are given as human symbols even where the study used another organism, and not in the table's order.

Column: oncotarget-08-3170.nxml--Gene
Caption: other three genes (SIAE, FGF7, and PDGFRA) were significantly correlated with overall survival (Table **4**)  Cox proportional hazard analysis of the 13 common DEGs for DFS and OS among patients with ovarian serous cystadenocarcinomaDFSSIAEICAM1EIF4E2RAB32FN1FGF7OSAGEPDGFRA
Genes (13): APCDD1, EIF4E2, FGF7, FN1, ICAM1, MORC4, PDGFRA, RAB32, RGS10, S100A8, SIAE, SLC1A1, SLC35D2

Column: oncotarget-08-3170.nxml--Variable
Genes (9): EIF4E2, FGF7, FN1, ICAM1, MID1, PDGFRA, RAB32, RENBP, SIAE
